Paper: PMC9607658
Gene lists read by software from the paper's tables and supplementary files (Rummagene). Names were converted to human gene symbols, whatever the organism studied; row order is not kept.

Column: 41385_2022_572_MOESM1_ESM.xlsx-Suppl_Table_1-Unnamed_1
Caption: Using comprehensive cellular immune phenotyping in patients with HPS-**1**  Supplementary Tables
Genes (24): CD274, CXCR3, CCR4, CXCR4, CCR9, NCAM1, CD38, CD14, PTPRC, BTLA, B3GAT1, FCGR1A, CD4, CD19, CCR6, IL3RA, SELL, ITGB1, KLRK1, CD8A, ITGAE, CD27, IL7R, KLRB1

Column: 41385_2022_572_MOESM1_ESM.xlsx-Suppl_Table_4-Unnamed_6
Caption: Using comprehensive cellular immune phenotyping in patients with HPS-**1**  Supplementary Tables
Genes (190): KLRB1, PMP22, TMPRSS5, KCP, SIGLEC15, NPR1, DOCK3, PLIN4, SYTL2, COL8A2, SLC30A3, FOLR2, SPIB, CKB, IL2RB, NCKAP1, MRGPRF, AK4, CD163L1, IL18RAP, LIMCH1, NFATC2, SLC9A9, DIXDC1, AKR1C2, COLEC12, P2RY6, SPRY1, BACH2, CHI3L1, ARG2, TRPV4, FUCA1, ETS1, RIPOR2, MYO1D, C1QA, CD247, ASIC3, EPB41L1, KLRC1, PDPN, OVOL1, HPS1, GPER1, PSD3, APOC1, IGFBP4, CCL13, C1QC, LILRB5, GJB2, SCG5, CMKLR1, BCAR1, TCL1A, PAPLN, RGS20, NKG7, FANCE, TNFRSF25, MAP4K1, CTSW, OXER1, LGALSL, MYBPH, LGALS12, GPC4, CAVIN1, TACSTD2, SERPINB9, CYP27B1, MYL9, CCL2, AKR1C1, GALNT12, PPP1R16B, RAB36, CCL22, SERPINB2, GZMA, ANO5, LACC1, IL1B, ZAP70, ABTB2, TNFSF14, DMD, FAM131B, STK32B, RORA, C2, TGFBR3, YPEL4, GZMM, ST14, DYNLT2B, ADRA2B, TMEM26, DTX4, FDX1, TRIB2, C1orf226, CIRSR, IKZF3, BCL11B, BATF3, DNASE2B, MMP7, GAS6, RHOF, FCRL1, KEL, ACKR3, RASGRP2, ITGB3, GPAT2, GAL, TMEM45A, NIBAN3, PRTFDC1, TGM2, SDC2, PADI2, KLRD1, ASB2, ARFGEF3, GZMK, DDO, CRABP2, HPGD, SPTBN5, MYO6, ABCB1, TEAD3, IGF1, APBA1, CRISPLD2, FCRL2, RAB17, TIGIT, CD200R1, PTGS2, CSF1, CLU, ZNF366, SELENOP, NID1, STUM, PRF1, SEC14L2, CD79A, WWTR1, NLRC3, SH2D1A, S1PR1, IGFBP2, STAB1, FGF13, FBP1, CD38, JUP, PGGHG, ARPIN, SCN1B, HPSE, TDRD9, TMT1B, CD79B, MISP3, KITLG, PAX5, SAMD3, KRT79, ITGA9, FLRT2, HOXB2, AFF3, FAM81A, HTRA4, THBS1, TC2N, MS4A6E, SLC28A3, ADORA3, AMZ1, SEMA6B, COL9A2, PHLDA3, SPARC

Column: 41385_2022_572_MOESM1_ESM.xlsx-Suppl_Table_6-Unnamed_6
Caption: Using comprehensive cellular immune phenotyping in patients with HPS-**1**  Supplementary Tables
Genes (166): NLRP3, ALOX15B, GDF15, CLEC10A, FZD3, KLRB1, NR1D1, SLC45A3, IL31RA, SPIB, CD7, FNDC4, TGFA, CTTNBP2, SLC30A3, AASS, CLU, DLL1, GP1BA, ALDH1B1, OLFML3, IL3RA, IDO2, HLA-DOA, ZP3, C2, IGF1, CHSY1, CCL15, ICOS, IER5L, SNX7, COL6A1, CXCR6, TMEM54, NID1, TXNIP, ST14, CD96, FUCA1, FEZ1, IL18RAP, HLA-DRA, CD163L1, MEFV, HBEGF, TNFSF15, DTX4, RHCG, ADGRG3, IGFBP2, BACH2, PPP1R16B, LAX1, GNG7, GBP5, MYBPH, HPS1, NT5C3B, FCAMR, SLC26A9, ARC, LILRB5, PER1, F13A1, CD247, CD79A, PMP22, SECTM1, GFI1, GCLM, TNFSF18, SLC28A3, COL1A1, HAPLN3, C2CD4A, ACOD1, GJA4, CFB, STAB1, TXK, FZD6, ANKRD22, HLA-DMA, XCL1, GAL, ZFP36, SERPINB2, GGT5, AMOTL2, LDHD, RBKS, KLHL21, C1S, AMZ1, CSRP2, AXL, HLA-DPA1, GCKR, CFAP99, CD19, CXCL10, NOD2, GAS6, THAP2, CXCL9, P2RY10, EBPL, TBKBP1, CD69, OVOL1, TREML2, MN1, CTLA4, BACE2, ST18, ZNF154, SERPING1, ITK, SERPINF1, BTLA, GPAT2, TNF, LY6K, IL22, LRRC32, SLA2, CDKN2A, ZAP70, PHLDA3, RNASE2, KCNJ2, FOLR2, METTL27, ACSM5, ZBTB32, PDPR, RGS1, AKR1C2, GZMB, HPSE, RETN, KLRC1, PGGHG, NIBAN3, AKR1C1, NFIX, ARHGAP32, ASGR2, ITGA9, TNFRSF25, GBP7, GPRC5A, LYPD1, CARD11, PLAAT4, SH3BP4, OSM, NFKBIZ, CCR7, SELENOP, TMEM26, TENT5C, KLRD1, MUC1, IFNG
